Paper: PMC11554881
Gene lists read by software from the paper's tables and supplementary files (Rummagene). Names were converted to human gene symbols, whatever the organism studied; row order is not kept.

Column: 12015_2024_10771_MOESM1_ESM.docx-5-Target
Genes (16): FOXA2 SOX17 EPCAM CEBPA CDX2 HGF HHEX HNF4A GATA4 ALB PROX1 GAPDH CER1 SOX2 AFP KRT19
